Paper: PMC9834814
Gene lists read by software from the paper's tables and supplementary files (Rummagene). Names were converted to human gene symbols, whatever the organism studied; row order is not kept.

Column: FSN3-11-418-s001.docx-0-Gene
Caption: to normalize the data. The primers used in this study are listed in Table **S1**  Table S1  Click here for additional data file
Genes (8): CYP7A1 FAS GAPDH HMGCR LDLR LPL SCD TLR4
